Paper: PMC8203643
Gene lists read by software from the paper's tables and supplementary files (Rummagene). Names were converted to human gene symbols, whatever the organism studied; row order is not kept.

Column: 41598_2021_92053_MOESM1_ESM.docx-0-Protein_names
Caption: or PF amounted to 40.2 and 38.4 °C, respectively (group P < 0.001; Fig. **S1**)  Supplementary Information 1
Genes (73): FGA TALDO1 ETFB HSP90AA1 GAPDH PSMA2 SFPQ YWHAZ RPS18 DLD NNT ALDH7A1 IQGAP2 SLC25A6 ITIH4 HSPA8 GANAB CAT COMT VCP CRYL1 KRT16 MYH9 PRPF8 KRT18 DNPEP ACAT2 NPM1 DHRS7 RAB11B HSPA1A GRB2 RPN2 GNA11 NUDC PDIA3 HSPA4 ALDH18A1 AKR1C4 OTC CALR FUBP1 YWHAH PREP SQOR SNRNP200 ADA PSMA4 ATP5PB KNG1 RPS3 RPS19 ACTN4 RAB6A AP2A2 SOD2 APOB HSPB1 PIGR RPS9 HSD17B11 PRDX1 ACTN1 ATP5F1A CANX ECHS1 EEF1G EIF4A2 ALDOB PLEC ARHGDIA ENO1 AGMAT

Column: 41598_2021_92053_MOESM1_ESM.docx-1-Gene
Caption: or PF amounted to 40.2 and 38.4 °C, respectively (group P < 0.001; Fig. **S1**)  Supplementary Information 1
Genes (27): PKLR HSP90AB1 RPL32 VDAC1 CPS1 PDHA2 HSPA1A GLS PCK2 HK1 G6PC1 PC PFKL SDHD LDHA ACAT2 ATP5F1A GLUD1 ATP5F1B NDUFV2 G6PD LDHB UCP2 NNT ALDOB PCK1 UCP3

Column: 41598_2021_92053_MOESM1_ESM.docx-2-Gene
Caption: or PF amounted to 40.2 and 38.4 °C, respectively (group P < 0.001; Fig. **S1**)  Supplementary Information 1
Genes (26): G6PC1 ATP5F1A PKLR PCK1 HSPA1A ATP5F1B NNT HSP90AB1 LDHA NDUFV2 SLC2A2 PFKL VDAC1 GLUD1 PCK2 ACAT2 ALDOB PDHA2 GLS PC G6PD SDHD UCP3 LDHB CPS1 HK1
